Paper: PMC5533585 (part 3 of 4)
Source: Rummagene, which extracts columns of genes from supplementary tables. Genes are given as human symbols even where the study used another organism, and not in the table's order.

Column: elife-28257-supp3.xlsx-IC2-mapping-Unnamed_0; elife-28257-supp3.xlsx-LIC1-mapping-Unnamed_0
Genes (23): BICD1, DYNLL2, DCTN3, ACTR1B, DYNC1LI2, DYNLT1, DYNC1H1, CAPZA1, DCTN1, CAPZA2, HOOK1, CAPZB, DYNLL1, HOOK3, ACTR10, DYNC1I2, DCTN2, DYNLRB1, DYNLT3, DYNC1LI1, BICD2, DCTN4, ACTR1A

Column: elife-28257-supp3.xlsx-LIC2-mapping-Unnamed_0
Genes (21): CAPZA2, DYNLL1, DYNLL2, DYNLT1, BICD1, HOOK3, DYNLRB1, DYNC1LI1, DYNC1H1, CAPZA1, CAPZB, DYNC1LI2, DCTN4, HOOK1, DCTN2, BICD2, DCTN1, DYNC1I2, ACTR10, DCTN3, ACTR1A

Column: elife-28257-supp3.xlsx-TcTex-mapping-Unnamed_0
Genes (19): DCTN1, CAPZA1, DCTN2, HOOK1, DYNC1I1, DCTN4, DYNLL1, BICD2, DYNC1H1, ACTR1B, CAPZB, CAPZA2, DYNC1LI2, DYNC1I2, DYNLT1, DYNC1LI1, ACTR1A, DYNLL2, DYNLT3

Column: elife-28257-supp3.xlsx-RB-mapping-Unnamed_0
Genes (19): DYNC1LI1, DCTN1, CAPZA2, DYNLL2, DYNC1LI2, DYNC1I2, DCTN4, BICD2, DYNLRB1, DYNLT1, BICD1, DCTN2, ACTR1A, HOOK1, DYNLL1, CAPZA1, DYNLT3, CAPZB, DYNC1H1

Column: elife-28257-supp3.xlsx-p62-mapping-Unnamed_0
Genes (22): BICD1, HOOK1, DCTN3, DYNC1LI1, DCTN2, CAPZB, DCTN4, DYNC1H1, BICD2, CAPZA1, ACTR1B, DYNLL1, DYNLT1, CAPZA2, HOOK3, DYNC1LI2, DCTN5, ACTR1A, ACTR10, DCTN6, DCTN1, DYNLL2

Column: elife-28257-supp3.xlsx-mapping_color_code-IC1
Genes (16): DCTN1, DYNLT3, BICD2, HOOK1, DYNC1I2, DYNC1LI2, DCTN2, DYNC1LI1, DYNLRB1, DYNC1I1, DCTN4, BICD1, DYNC1H1, ACTR1A, DYNLT1, ACTR10

Column: elife-28257-supp3.xlsx-mapping_color_code-IC2
Genes (15): ACTR10, DCTN4, DCTN2, DYNLT3, DYNC1LI1, BICD2, DYNC1H1, DYNC1I2, HOOK3, ACTR1A, DYNLT1, DCTN1, HOOK1, DYNLL1, DYNC1LI2

Column: elife-28257-supp3.xlsx-mapping_color_code-LIC1
Genes (8): BICD2, DYNC1I2, DCTN1, HOOK3, DYNC1LI1, DYNLT3, DYNC1H1, BICD1

Column: elife-28257-supp3.xlsx-mapping_color_code-LIC2
Genes (9): DYNC1LI1, DYNC1I2, DYNC1H1, DCTN3, HOOK1, DCTN2, DYNC1LI2, HOOK3, BICD2

Column: elife-28257-supp3.xlsx-mapping_color_code-TcTex
Genes (9): DYNC1LI2, DYNC1LI1, DYNC1H1, DYNC1I1, DCTN1, DYNLL1, DYNLT1, DYNC1I2, DYNLT3

Column: elife-28257-supp3.xlsx-mapping_color_code-p62
Genes (12): BICD1, CAPZB, ACTR1A, CAPZA2, DCTN1, ACTR10, BICD2, ACTR1B, CAPZA1, DCTN2, DCTN4, DCTN3

Column: elife-28257-supp3.xlsx-IC1_network-Unnamed_0; elife-28257-supp3.xlsx-core_hits-All_hits_N_219_unique_proteins
Genes (48): BICD1, DCTN2, HLCS, SUGT1, RPL28, CCT7, VBP1, RUVBL1, DYNC1I1, DYNC1LI1, CCT8, NIN, BTF3L4, TTC1, HSP90AA1, EIF4E, DYNLRB1, SYNJ1, PFDN2, BTF3, BICD2, STUB1, PFDN4, DCTN1, PFDN5, DYNC1H1, DYNC1I2, DCTN4, DYNC1LI2, CALD1, ACTR1A, DBT, ACTR10, CCT2, RAD50, CCT5, DYNLT3, TCP1, DYNLT1, PPM1A, PFDN1, KRT19, PFDN6, CCT4, DNAJC7, FKBP4, NUDC, CCT6A

Column: elife-28257-supp3.xlsx-IC2_network-Unnamed_0; elife-28257-supp3.xlsx-core_hits-Unnamed_1
Genes (28): ACTR10, CCT8, DYNLL1, CCT2, KRT19, DYNC1LI2, FHIP1A, DNAH7, DYNLT1, CCT5, VBP1, BTF3L4, DYNC1H1, RPL28, CCT6A, DCTN2, CFI, DYNC1I2, DYNLT3, PFDN2, PFDN5, BICD2, ACTR1A, NIN, DCTN1, NOB1, DYNC1LI1, DCTN4

Column: elife-28257-supp3.xlsx-LIC1_network-Unnamed_0; elife-28257-supp3.xlsx-core_hits-Unnamed_2
Genes (52): BSDC1, DYNC1H1, RPS7, EDC3, MTMR9, ANKS1A, BAIAP2L1, CALD1, CBX8, PAWR, DYNC1LI1, ANXA2, SNX9, TRDMT1, ATP6V1A, KLHL22, FAM91A1, BUB1B, CIP2A, SYNJ1, ESYT1, CASP8, WDR11, RAB1B, ADISSP, MAVS, MTAP, DYNC1I2, ALDH1A2, DBNL, BICD2, AVEN, BICD1, SEC24A, FAAP20, PXN, ELOB, STRN3, HOOK3, CZIB, ACTN4, LCP1, RPS6KB1, PPP6R2, WASL, MACO1, PKD1L1, GRIP1, OCRL, OCIAD1, NUBP1, GPN1

Column: elife-28257-supp3.xlsx-LIC2_network-Unnamed_0; elife-28257-supp3.xlsx-core_hits-Unnamed_3
Genes (48): CALD1, ATG2A, IGF2R, TPD52L2, WDR11, BICD2, DYNC1H1, CUL4B, DYNC1I2, PJA2, DBNL, CLCC1, DYNC1LI2, CCDC43, TANC1, RPP25L, SHMT2, CASP8, SCAMP1, ITSN1, PHACTR4, MAVS, ELOB, PUS1, CEP41, SH3GL1, NUBP1, CORO1C, ANKLE2, TNIK, DLD, HOOK3, CAST, POLR1C, ARHGAP1, EFHD2, EPS15L1, ARFGAP1, ANXA2, CORO1B, SYNJ1, CLEC16A, PALM2AKAP2, DCTN2, TUT7, BTF3L4, EPB41, RPS7

Column: elife-28257-supp3.xlsx-TcTex_network-Unnamed_0; elife-28257-supp3.xlsx-core_hits-Unnamed_4
Genes (74): S100A10, DYNC1I2, H1-2, DYNC1LI1, DYNC2I2, RAD50, PCCB, LUC7L2, DYNLT3, DCTN1, GNA11, MTPAP, LTBP4, C1orf35, DYNLT1, FUS, ZCCHC17, DSG2, LYN, EMSY, ERH, ANXA2, LYAR, GNB2, CKAP2, BRPF1, FTSJ3, DDX27, PLEC, NOC3L, KLHL7, DYNC2I1, DDX41, DBT, DYNC1LI2, NBN, PRMT5, RIOK1, BRWD1, ECH1, FARP1, LTV1, KRI1, KRT19, PPIG, RPL22, SNAP23, SPTBN2, AMER1, DDB1, PRKCA, PHF12, NKAP, CPNE3, NSFL1C, DYNLT2B, NSA2, PCCA, GNL3, BTF3L4, WDCP, PC, MCCC1, DYNC1I1, ANXA6, ACACA, NOC2L, GNB1, SSBP1, GNAI3, CP, YES1, CPNE8, VPS33B

Column: elife-28257-supp3.xlsx-RB_network-Unnamed_0
Genes (20): SUGT1, DYNLRB1, CEP192, DYNC2I1, ARHGAP5, UNK, ELL, RAB21, DBT, DYNC2I2, DYNC2LI1, ZNF507, MORC3, OSGEP, SMG7, DYNC1LI1, PIK3AP1, DRG2, KRT19, EIF4ENIF1

Column: elife-28257-supp3.xlsx-p62_network-Unnamed_0; elife-28257-supp3.xlsx-core_hits-Unnamed_6
Genes (25): BICD1, DCTN3, RPL28, POLR2B, ACTR1B, ACTR10, MCCC1, DCTN2, CAPZA1, ACTG1, DCTN4, HLCS, SHMT2, PCCA, ZC3HAV1, HSPH1, PCCB, ECPAS, DNAJC7, ACTR1A, ACACA, TIMM50, CALD1, ALDH1B1, CAPZB

Column: elife-28257-supp3.xlsx-core_hits-Unnamed_5
Genes (21): RAB21, DRG2, SUGT1, DYNC2LI1, MORC3, RB1, ZNF507, OSGEP, ELL, DYNLRB1, DYNC1LI1, EIF4ENIF1, DYNC2I2, UNK, CEP192, SMG7, DYNC2I1, PIK3AP1, DBT, KRT19, ARHGAP5

Column: elife-28257-supp3.xlsx-core_hits-Specific_hits
Genes (15): FKBP4, TTC1, HSP90AA1, PPM1A, EIF4E, PFDN4, STUB1, PFDN1, RUVBL1, BTF3, PFDN6, CCT4, NUDC, CCT7, TCP1

Column: elife-28257-supp3.xlsx-core_hits-Unnamed_9
Genes (6): NOB1, FHIP1A, DNAH7, CFI, DYNC1I2, DYNLL1

Column: elife-28257-supp3.xlsx-core_hits-Unnamed_10
Genes (37): DYNC1LI1, GPN1, BSDC1, ATP6V1A, STRN3, GRIP1, CZIB, MTMR9, WASL, RPS6KB1, RAB1B, ALDH1A2, CBX8, TRDMT1, PAWR, OCRL, OCIAD1, ADISSP, PPP6R2, PKD1L1, AVEN, SNX9, SEC24A, BUB1B, EDC3, ANKS1A, BAIAP2L1, ACTN4, CIP2A, MACO1, KLHL22, FAM91A1, MTAP, FAAP20, LCP1, ESYT1, PXN

Column: elife-28257-supp3.xlsx-core_hits-Unnamed_11
Genes (31): CAST, CUL4B, CEP41, ATG2A, POLR1C, DYNC1LI2, EPS15L1, CORO1C, CORO1B, TNIK, ARHGAP1, PHACTR4, ITSN1, CCDC43, CLEC16A, SH3GL1, RPP25L, EPB41, PJA2, PALM2AKAP2, ANKLE2, TUT7, EFHD2, TANC1, SCAMP1, ARFGAP1, PUS1, TPD52L2, DLD, CLCC1, IGF2R

Column: elife-28257-supp3.xlsx-core_hits-Unnamed_12
Genes (56): PHF12, ERH, CPNE3, PC, GNL3, DDB1, MTPAP, PPIG, WDCP, NKAP, DSG2, BRPF1, LUC7L2, VPS33B, SPTBN2, ZCCHC17, RIOK1, ECH1, DDX41, YES1, FUS, C1orf35, GNB1, NSA2, CP, LYAR, NSFL1C, SSBP1, SNAP23, BRWD1, LTBP4, LYN, NOC2L, PLEC, FTSJ3, PRMT5, DYNLT2B, CKAP2, KLHL7, H1-2, NOC3L, ANXA6, KRI1, GNAI3, LTV1, EMSY, FARP1, AMER1, DDX27, CPNE8, GNA11, NBN, S100A10, GNB2, RPL22, PRKCA

Column: elife-28257-supp3.xlsx-core_hits-Unnamed_13
Genes (14): UNK, OSGEP, ZNF507, CEP192, MORC3, RB1, DRG2, ARHGAP5, EIF4ENIF1, DYNC2LI1, ELL, RAB21, SMG7, PIK3AP1

Column: elife-28257-supp3.xlsx-core_hits-Unnamed_14
Genes (11): ALDH1B1, HSPH1, DCTN3, TIMM50, ECPAS, ACTG1, CAPZB, CAPZA1, POLR2B, ZC3HAV1, ACTR1B

Column: elife-28257-supp3.xlsx-core_hits-Shared_hits
Genes (33): SUGT1, RPL28, BICD2, RAD50, PFDN5, DCTN1, DNAJC7, DYNC1H1, DCTN4, DYNC1I2, BTF3L4, HLCS, DYNC1LI2, DYNC1LI1, ACTR1A, CALD1, DYNC1I1, CCT6A, VBP1, NIN, DYNLT1, DBT, ACTR10, CCT8, BICD1, PFDN2, CCT2, KRT19, DCTN2, CCT5, DYNLT3, SYNJ1, DYNLRB1

Column: elife-28257-supp3.xlsx-core_hits-Unnamed_17
Genes (23): ACTR1A, CCT6A, BICD2, PFDN5, KRT19, DYNLT1, PFDN2, DYNC1LI1, CCT8, RPL28, CCT5, DYNC1H1, DYNLT3, BTF3L4, DCTN1, ACTR10, CCT2, DYNC1I2, NIN, VBP1, DCTN4, DCTN2, DYNC1LI2

Column: elife-28257-supp3.xlsx-core_hits-Unnamed_18
Genes (16): CASP8, ELOB, DYNC1I2, DBNL, BICD1, ANXA2, DYNC1LI1, CALD1, BICD2, SYNJ1, RPS7, MAVS, HOOK3, NUBP1, DYNC1H1, WDR11

Column: elife-28257-supp3.xlsx-core_hits-Unnamed_19
Genes (18): SHMT2, SYNJ1, NUBP1, CALD1, ELOB, DYNC1LI2, CASP8, BTF3L4, DYNC1H1, DYNC1I2, BICD2, WDR11, DBNL, MAVS, HOOK3, DCTN2, ANXA2, RPS7

Column: elife-28257-supp3.xlsx-core_hits-Unnamed_20
Genes (18): PCCB, DYNC1I2, ANXA2, DYNC2I2, DBT, RAD50, KRT19, DYNLT1, DCTN1, DYNC1I1, DYNLT3, DYNC1LI1, DYNC2I1, PCCA, DYNC1LI2, ACACA, MCCC1, BTF3L4

Column: elife-28257-supp3.xlsx-core_hits-Unnamed_21
Genes (8): DYNC1LI1, KRT19, DYNC2I2, DYNC2I1, SUGT1, DBT, RB1, DYNLRB1

Column: elife-28257-supp3.xlsx-core_hits-Unnamed_22
Genes (14): BICD1, ACTR1A, SHMT2, CALD1, PCCA, PCCB, DCTN4, MCCC1, DNAJC7, RPL28, HLCS, ACACA, DCTN2, ACTR10

Column: elife-28257-supp3.xlsx-core_Venn-Unnamed_2
Genes (215): GRIP1, CCT4, ATP6V1A, PKD1L1, FARP1, PHF12, TTC1, STUB1, PPIG, WDCP, RAD50, CZIB, CAPZA1, DYNLT3, NOB1, YES1, NSFL1C, MTAP, SCAMP1, DYNLT1, DYNLL1, DCTN3, HSP90AA1, DYNC1I2, PJA2, RUVBL1, CCT6A, PC, TUT7, DYNC2I1, DYNC2LI1, EIF4ENIF1, AMER1, ALDH1A2, ACTR1B, PFDN2, ACTR1A, EMSY, BRPF1, FKBP4, NSA2, GNAI3, ACTR10, PIK3AP1, TPD52L2, DDB1, DYNC1I1, FAAP20, EFHD2, SEC24A, CCT7, PLEC, ARFGAP1, BICD2, NIN, RAB1B, ITSN1, CAST, POLR1C, RPL22, RPL28, CP, KRT19, SHMT2, SSBP1, DRG2, BAIAP2L1, FUS, TANC1, LUC7L2, PPP6R2, LTV1, S100A10, DCTN4, GNB2, PFDN4, CCDC43, CFI, BICD1, LYN, ACTG1, DBT, FTSJ3, EDC3, PHACTR4, CORO1C, ECPAS, NKAP, BTF3, DYNC1LI2, FAM91A1, H1-2, RAB21, ALDH1B1, CCT2, KLHL22, GNL3, DYNLT2B, RIOK1, DBNL, DLD, CLCC1, ADISSP, AVEN, SUGT1, ESYT1, ELOB, MAVS, DNAJC7, PFDN1, SNAP23, TCP1, SYNJ1, PRKCA, CKAP2, MACO1, ELL, PFDN6, VBP1, DYNC1LI1, CPNE3, HLCS, TRDMT1, UNK, GPN1, ACTN4, MCCC1, WDR11, BSDC1, MORC3, PUS1, KLHL7, ECH1, ZC3HAV1, CCT5, ARHGAP5, CEP192, KRI1, ATG2A, OCRL, PCCB, PPM1A, EPS15L1, NOC3L, CALD1, BTF3L4, MTMR9, DDX27, PXN, DYNLRB1, FHIP1A, RPS6KB1, DNAH7, CORO1B, PALM2AKAP2, ACACA, SPTBN2, EIF4E, GNB1, VPS33B, NOC2L, CAPZB, BRWD1, POLR2B, PCCA, CIP2A, CCT8, HSPH1, NBN, CLEC16A, TNIK, LTBP4, LCP1, CUL4B, CBX8, MTPAP, CASP8, C1orf35, DSG2, SMG7, DCTN1, BUB1B, NUBP1, SH3GL1, IGF2R, ANXA2, PAWR, ANKLE2, TIMM50, PRMT5, RPS7, ZCCHC17, ANKS1A, ERH, LYAR, DDX41, STRN3, DCTN2, PFDN5, CPNE8, ZNF507, HOOK3, SNX9, ANXA6, WASL, CEP41, EPB41, OCIAD1, OSGEP, DYNC1H1, RPP25L, DYNC2I2, ARHGAP1, GNA11, NUDC

Column: elife-28257-supp3.xlsx-core_Venn-Unnamed_6
Genes (7): BICD1, CALD1, DYNC1I2, DYNC1LI1, DCTN2, BTF3L4, DYNC1LI2

Column: elife-28257-supp1.xlsx-IC2_FLAG_IP_Fig_1B-Unnamed_0
Caption: all dynein subunits, as well as a number of dynactin subunits (Figure 2B—D and **Supplementary files 1**)  Master file of mass spectrometry data related to Figures 1, 2, 3 and 6.This excel file contains all of the mass spectrometry data referenced in the manuscript. The first blue tab corresponds to the Flag immunoprecipitation experiment in Figure 1B. The second blue tab contains the dynein core subunits detected in the Flag immunoprecipitation experiment, corresponding to Figure 1C. The purple tab contains all mass spectrometry data related to Figure 2. The pink tabs contain all of the dynein/dynactin interactome mass spectrometry data. This data was used to generate Figure 3C. The green tabs contain all of the activator interactome mass spectrometry data. This data was used to generate Figure 6 and Figure 6—figure supplement 1. ‘NT’ and ‘CT’ indicate that the BioID tag was on the N-terminus or C-terminus of the full-length protein, respectively.DOI: http://dx.doi.org/10.7554/eLife.28257.017
Genes (1883): DNAJC7, MRPS21, ITPA, PDGFA, DDX50, PNN, MRPL46, RBM3, PARP2, AQR, ZCCHC3, PRPF38B, QPCTL, NMT1, ASIC1, PRDX6, CLTC, POLE3, SCAF8, IARS1, AMFR, NCBP2, MRPS31, RSL24D1, SRRM1, MCMBP, NSUN5, TTC28, PSMC1, BZW1, LAS1L, C1orf35, RPS2, RPS6, ZNF316, PSPC1, POLE, LARP1, LTBP1, PLAA, RBM14, EIF4ENIF1, CINP, MSH2, PLK1, RPS3, NIFK, SRFBP1, SLIRP, PRPF6, MRPL27, USP7, SNRNP70, CS, TASOR2, EXOSC5, CBLL1, DARS1, TAB1, SNRPA1, KIF11, MLF2, FLNB, ME2, DGKE, NUDCD3, FTSJ1, MAP3K1, MRPL21, CLASRP, HTATSF1, NUP205, UIMC1, ARMC8, OBI1, CASC3, NDUFS3, IQGAP3, CTSA, ANKFY1, MRPS17, SPINT2, PSMD8, SEC16A, TUBA1C, IPO5, AP3D1, RTN4, RBL2, PRKACA, ANK3, LAMA5, NAP1L4, POLR1A, SRPK1, NOMO2, LCP1, PITHD1, BAG2, FAR1, RBFOX2, GNS, TARS2, ALDH3A2, PHB1, THOC6, PEG10, CDC5L, POLDIP2, RNF41, DDX42, MTPAP, RANBP10, COPG1, POLR2C, SRP72, QKI, POLR3D, RBM25, ILF3, DIMT1, GRAMD1A, RPS15A, SRP14, FBXW11, AKAP8, CAPZB, RUVBL2, CDC7, TPTE, HADHA, TUBGCP3, RPS21, HAUS8, DNTTIP1, KCTD2, C1QBP, U2AF2, PCID2, TIMM23, EGFL7, PRMT5, RPL23A, WTAP, MRPS2, RBMS1, PI4KA, TKT, PPP1CC, RPL37A, SPTBN1, ERH, SPTAN1, MBD2, UBAP2L, ABI2, GDI2, STK38, TBCD, HSDL2, POLR1C, RNF2, HNRNPF, RPL3, PLCH1, ADAR, MARK2, STRAP, QPRT, UGGT1, ALYREF, RBM15, POLR2A, FLII, PFN1, CSE1L, ZC3H15, DOCK7, ATP5F1A, FKBP4, GAPDH, RPS29, DSP, GCN1, SHMT2, PRCP, DDX31, CHD6, UQCRC2, RBM6, SFSWAP, DCAF8, RCL1, EIF4A1, ATP1A1, MED27, CPNE1, IDH2, USP9X, PSMA6, CCT5, APP, EXOC4, MRPL55, PSMA2, HLA-A, WDR77, USP15, TMEM11, CHP1, HUS1, ELP3, BMI1, TMPO, MRPL54, HAUS5, RBBP6, DDB1, MYH9, PPP1CB, CDKN2A, CADPS2, DHX15, CIRBP, KPNA6, SMARCB1, DHX38, SAFB, PEX5, RPLP0, LANCL1, ASNS, JPH1, BYSL, COPB2, NAT10, DDX17, GADD45GIP1, BRIX1, WWP1, SNRPA, ELAVL1, MYEF2, NUDT21, ZFC3H1, RANBP2, RPL19, TCAF1, OS9, ETFA, LTA4H, TUBA1B, NOL6, ROCK1, SRSF11, IRS4, CCT3, POLR2G, PARN, TAGLN2, MED9, RASSF5, RBM4, COG3, CNOT2, RPL22, APLP2, H2BC3, SKIC3, RBM19, NUDC, GAS6, SYNCRIP, VIM, AGO2, CCAR2, GOT2, SDHB, PRPF40A, XPO5, ACTG1, HAX1, AFG2B, ACOT9, DYNC1I1, ASF1A, CNOT9, CLPX, RPL15, ZC3H13, MRPL37, SLC3A2, SMG6, RFC4, CDS2, HSPA6, EIF4E, DARS2, GTF3C6, KHDRBS1, POLR3A, AKAP8L, PPP4R2, MIEN1, EEF1A2, PGK1, WDR36, RO60, TXNDC12, ISOC2, FKBP8, DDX18, SLC25A1, SKP1, ANXA2, NDUFA9, SRSF8, TRA2B, IMPDH2, SART3, ARMC6, HOMER1, ABHD17B, EPB41L5, LSM7, PRRC2C, KNOP1, ZFR, ZNF746, MRPS35, CASP8, IVNS1ABP, RPL38, SLC25A11, RANGAP1, GPBP1, CUL2, C5orf34, EIF5A, ACP1, CDC40, MRPL4, PURA, DLD, PFDN6, EIF3H, CAMSAP2, RTCB, PIP5K1A, H4C15, MCTS1, UPF3B, USP39, ITCH, SLC16A1, SLC4A1AP, EIF4G2, FDX1, EIF3K, PXMP2, SRSF10, TIMM50, TMED9, RPLP2, EIF3D, COMMD4, PSMD2, GEMIN5, PRKAR2B, G3BP1, RPL32, THRAP3, DHX29, PRKAR1A, SERBP1, EIF4A2, LIG3, CCT2, MCRIP2, ODR4, SIN3A, RPS25, ATXN2, TOR1AIP2, SRP9, TERF2, DDX56, CUL1, TRA2A, NSA2, DDX23, TARS1, PSMD7, MRPS14, PPP1R7, IARS2, PHF8, PPT1, DYRK1A, RANBP1, MRPS25, HNRNPAB, TUBAL3, DNAJB2, PELO, SREK1, PSMD14, GET3, RB1CC1, PRRC2B, CMBL, TOE1, PAXBP1, ZNF146, AP2A1, NUBP2, SCO2, CMC1, TXNL4A, RBM27, HNRNPA2B1, COXFA4, TEFM, IDH3G, TM9SF3, PDCD11, MTA2, IRAK1, PPP2R2A, IQGAP2, CCNA2, WRAP73, RPS13, CDK5RAP1, FASN, DCAF6, SNRPD3, DIPK2A, PRPS2, COPS3, MAT2A, BAZ1A, CDK9, LUC7L3, PABPC5, IPO7, PHF6, HNRNPA3, ARF3, HDAC2, EFTUD2, MYO5C, EXOSC6, SLFN11, RCN1, LENG8, AGTPBP1, PTS, NUFIP2, HSPE1, ABHD14B, PPP2R1A, CEP43, TRMT112, LGALS3BP, AP3B2, DGCR8, MMS19, RPL18A, SEL1L, PCNT, C8orf33, MYO1B, NT5C2, DDX21, PSMC3, DYNC1LI2, MRPS16, RIOK2, MRPL1, NUCLEOLIN, EPB41L3, SFXN1, THOC5, MED14, TERF2IP, RBM7, ERP44, ZNF324, TRIM21, CAMK2D, PKM, ATP5MF-PTCD1, TUBGCP2, RPL27, LDHB, EXOSC7, CKAP4, PPFIA1, AK2, MRPS22, DSC3, UPF1, RPP30, RPN2, MYO6, IQGAP1, BTF3L4, MED31, MRPL39, RANBP9, ARL6IP4, IKBIP, SRP68, SDF4, CNIH4, NAMPT, RPL4, TUBB2A, ZBED5, RBM5, CD2BP2, PRMT1, APRT, ATP1B3, MYL12B, PGRMC1, GLYR1, ILK, LYAR, MSRB3, GLO1, AKT2, CEP135, CPAP, MED8, MFHAS1, THOP1, BCAP31, LYPLA2, BRCA2, IGF2BP1, PREP, PCGF6, YTHDF2, DHPS, OSBPL8, DHX9, MSI1, TUBB3, NOL12, DNAJA2, TAF15, PSAP, CHD4, GOLGA3, PYCR3, EEF1B2, SPTLC1, RPS27, SNRPD1, ABHD12, CCT8, SSRP1, GOLM1, SEC13, ZNHIT3, UBE2G2, EIF3A, VPS52, CCNK, TUBB, MAP4, TJP1, LARP4, MED10, SEC61A1, RFC3, ATAD3A, REXO4, FASTKD5, FLNA, EZR, ELP1, CHTOP, COPRS, SLK, DNAH14, MTREX, VMP1, UBR5, PWP1, AAR2, ERP29, PNO1, LARS1, EPPK1, USP11, KRT10, ZDBF2, DPY19L1, NUP43, EIF2S3, MRPL13, TAF4, KIF1A, UBQLN2, NAP1L1, NUP188, GCDH, PRPF38A, PSMD13, MSN, DHX37, DNAJA1, EIF5, ME1, SRSF4, MYCBP2, MGA, TELO2, POR, PPA1, RPL10A, DYNC1H1, TUBB2B, SIPA1L1, PRPF19, GSN, SF3A1, SDHA, NOP2, AFF4, MICOS13, VWA8, SMC4, PHF10, DCTN2, HNRNPM, MYO9B, DDX1, EIF2AK3, TEX10, POLR2J, PIN1, NOC4L, AIMP1, RRS1, BRAT1, RPL11, CSNK2A2, PLS3, ARPC5, YTHDC2, RPS24, CIAO2B, PLRG1, CAPZA1, MEPCE, PNPO, PSMG1, MRPS26, UBE2L3, RASEF, INTS14, WDR82, SCML1, RFC5, CBX4, PPIB, PAFAH1B1, KCMF1, MKLN1, ALMS1, RBM10, DDT, MAPKAP1, NDUFB10, EXOC1, DROSHA, CNOT3, RRBP1, FBL, GMDS, ERCC6, SEC23B, RPL21, PSMD11, ALDH5A1, BCCIP, CNOT10, SF3B6, HNRNPDL, NIPSNAP2, KIFC1, FAM120A, SMC2, CFL2, MRPL24, EIF4H, RBM17, PES1, DRG1, EDC3, RPS18, RPL7, MRPL50, PFKP, GEMIN2, MRPL3, SCAF4, ANKHD1-EIF4EBP3, SNRPE, CIBAR1, TARDBP, RDX, PPAN-P2RY11, CTDNEP1, ABT1, KRT19, LRWD1, NOP56, NME1-NME2, SLX9, SMNDC1, AHSA1, EEF2, BRCC3, MRPL22, SUCLG1, RIOK1, CHD2, ISYNA1, RBM39, HLA-E, RPS4X, EDC4, UTP3, DCD, PTCD3, HELZ, ACAT1, CWC15, CSNK1E, MRPS30, ZCCHC8, PDHA1, SPTLC2, BCKDK, SMG9, NUDCD1, SRSF2, TPM4, YBX1, RBM34, VARS1, SKA1, MED6, NMD3, NDUFA5, EPRS1, LIMA1, GSTP1, AP3B1, PSMB2, MTMR1, SLC1A3, CALM1, AARS1, PDCD5, PTDSS1, LDHA, STRN4, MRPL41, RAB3IP, SCFD1, BAG6, ANKRD11, PIH1D1, MRPS10, RAB39A, HADHB, MRM1, HNRNPLL, ZNF787, HACD3, NOTCH2, CEP350, QPCT, IPO9, XTBD1, TRMT44, DAXX, AAAS, MED1, SND1, IGHMBP2, KRT16, SLAIN2, ELOB, SPAG9, MAP1LC3B2, NDC1, DNAJB12, MRPL11, KIF2A, ATXN2L, PDAP1, MYL6, SPIN2B, MCM2, IQSEC1, PSMD3, ZNF689, ACAP2, TUBB6, SF3B3, TSPYL2, WDR62, LTN1, EXOSC1, EIF3E, TUBB4A, GLG1, DYNC1I2, TMED2, PTMA, TUBG1, FAR2, ELOA, SEC22B, UBE2N, PRRC2A, TSR1, DHCR24, EXOSC2, PABPC4, SYF2, ADRM1, MRPL15, EEF1G, MICU1, POLR2E, NPEPPS, SRSF9, GRSF1, THEM6, RRP12, DONSON, PSMD1, DDOST, DDX49, XRCC6, TFIP11, U2SURP, DHX8, BTF3, CYCS, PPIF, PNP, ATP5PO, CPSF1, YME1L1, CAMSAP3, MRPS9, CC2D1A, ATP6V1A, SPNS1, PFAS, CBR1, CRTAP, PNPLA6, GNL3, MTA1, MED11, BRK1, DHX36, MRPS18B, CHCHD4, SPRY1, HNRNPU, RPS8, POLRMT, WDR5, SMC3, DAP3, MYO1C, RBBP7, PARP1, MTHFD1L, GTPBP10, TP53, RPL36A, HNRNPH2, OLA1, RPL17, PDIA3, CCDC137, GPATCH8, PAK1IP1, CLASP2, NAA25, SDAD1, OGT, EDARADD, PPIL4, CLNS1A, FANCI, ILF2, ESPL1, SPTBN2, POLR3C, DDX41, PLOD2, PRKRA, GSPT1, DUT, CLPTM1L, SFPQ, FARSA, MTCL2, KCTD17, PPP2R3C, MED22, EIF2D, MCM7, NSRP1, NCBP1, TAF2, IDH3B, EBNA1BP2, RPS12, TENT4B, GTF3C4, HACL2, NAXE, IGF2BP3, ALDOA, CNTRL, P3H1, SPINDOC, HADH, PAICS, PPP6R3, SUCLA2, GOT1, NBPF1, DCTN4, IGF2R, MED30, ZNF850, ELP2, LSM14A, BCLAF1, MCM5, RFC2, WDR81, TSPYL1, LSM10, TUBA1A, PSMD10, CLASP1, VCL, HNRNPK, AIFM1, GUCY1B1, AKAP11, AUP1, ZNF358, PDCD7, CDK12, TRIM27, SNRPB2, GOLPH3, DYNLL1, MRPS24, CAP1, PRP4K, HSPA5, MRPL10, ZNF598, CCT6A, ASPM, CPD, LSM2, EIF2S1, E2F6, ARCN1, FARSB, NOP16, SRSF7, MCCC2, LRRC1, NOP53, ECHS1, SNRPC, ALDH7A1, SUPT16H, YTHDC1, MAGOH, MTHFD2, TNPO1, CHORDC1, SRSF6, NOP58, MATR3, MPI, PDIA4, DDX11, MAP1S, DLAT, MAP3K7, APC, HSD17B12, EXOSC3, HSPD1, DDX60, RPS16, LBR, NME1, FTSJ3, E2F1, TUBB4B, NDUFS2, PPP6R2, COX15, PRPSAP2, BABAM2, TRIP4, OBSL1, L3MBTL2, PKD1L1, CLK2, DDX54, PDCD2L, RTRAF, CDC37, MAX, TCP1, BUB3, SNRPF, KIF1B, MIS18A, RPL31, HNRNPA1, STOML2, CCDC88A, DBT, VAPA, LMNB1, CTNNBL1, LSM1, POLR2B, ATP2C1, MYO5B, RBMX, SF1, DYNLT1, TRIM37, SSR4, MED15, ABCE1, DCTN1, PHF5A, WDTC1, PYCR2, PEBP1, MED21, RPL35, DNAJC9, SUB1, RCN2, CTBP1, KRT6B, PRDX4, EEF1A1, LMAN1, PPP4R3A, SBF1, MAZ, NT5DC1, FAT1, SULF2, KRT2, DCAF7, HSPA9, UNC45A, BSG, UMPS, RPL23, RPL12, HDHD5, PTBP1, DYNLRB1, P4HA1, DDX3X, NUP93, CEP250, PRPSAP1, HDAC1, YWHAQ, LRFN1, TOP2A, TPT1, P3H3, ERF, HAT1, PFDN5, BRI3BP, SF3A2, RAD50, COPE, DNAJA3, ATP6V1F, POP1, PSMA4, DMAC2, H3-3B, USP28, PKP2, RBM28, ACTR3, TBCB, SMARCA4, CAND1, ENO1, TTK, CSNK2A3, THOC2, NPM3, MRPL43, ECPAS, TPP1, SUGT1, NUP85, MRPL44, VIRMA, GPATCH11, ATP5PD, DNM1L, ACSM3, DNAJC10, RSRC1, MAPK6, XRCC5, GTF3C3, DNAJC8, EIF4A3, TRMT10C, RPS5, TBL3, DCTN3, RSL1D1, SRPK2, MRPL12, EIF3L, ESD, PPIA, COX5A, HPRT1, NIP7, SRSF12, ZNF629, GALK1, FAM3C, MAPKAPK5, SLC27A2, ETF1, BANF1, LUZP1, NET1, LSM11, IPO8, KTN1, MACROH2A1, SNRPG, RPL29, TTC7B, ARHGAP19, HMGB1, MED12, YWHAB, GMPPA, NCKAP1, RAN, RAF1, SART1, PRPF31, DHX57, MYCBP, MDH1, ACTN4, UGDH, ABCF1, CENPV, CAPZA2, SAE1, HOOK3, PRDX1, CLIP1, PHGDH, PTBP2, PFKL, CKB, MED20, TNRC6B, SACK1H, PPM1B, MDH2, RPL18, TES, ATP2A2, NHSL3, ELMO2, PRUNE2, LSM4, ACACA, ZNF71, SPATS2, XPO1, HERC6, H2AC25, HSBP1, NOL10, PYM1, MED17, MTHFD1, RPF2, STRN3, HNRNPR, NT5DC2, YARS1, CDC42BPA, SRSF1, ACADM, SLC25A4, ACTL6A, MIF, ACTA1, CDC42EP1, ZNF638, METTL15, KARS1, RSRC2, SPAG5, NONO, CIT, COPG2, SAMHD1, WRNIP1, TFDP1, ATP6V1B1, DYNC2I1, KLHL12, CNBP, RPL24, CPSF4, PTGES3, HP1BP3, NKAP, PLEC, H1-10, SPIN4, ZNF281, MAP7D1, SSR3, ARL1, LLPH, GOLGB1, KMT2D, NEMF, CNOT7, TMX3, RPS17, LRRC59, EIF6, DIAPH3, SLC25A13, PRPF4, TECR, DIPK1B, FIP1L1, DNAH7, RPS20, APOBEC3C, H2AZ2, ARHGAP22, CPSF7, TPP2, PABPC1, NUP155, DPM1, RPL13, ACTR10, PRPS1L1, AASS, TBKBP1, BMS1, MED24, SNRNP200, DDX19B, TXN, NOB1, RHOBTB3, KRT1, CKMT2, PA2G4, SLC25A3, CETN2, SMC1A, RAP1GDS1, SLBP, MAGED2, TUBB8, XRCC1, RACK1, TET2, DDX6, RPAP1, MYBBP1A, RPL28, EXOSC9, HMGXB4, WDR41, ZNF574, GNL2, YWHAE, TMA16, RPL14, TPI1, AIMP2, CANX, ATIC, MRPS11, HNRNPA0, TOP2B, DDX24, SRBD1, AMBRA1, AP2B1, NIPSNAP1, ARAF, DNAJB6, KLHL27, RPL27A, ASPH, RIOX1, PRDX2, FAF2, NELFE, TOR1AIP1, DIDO1, NCAPG2, EIF3I, RPS10, ATP5PF, P4HB, ACADSB, PCNA, CRNKL1, LRRC47, KBTBD7, PDK3, RPL13A, ACOT8, PSMC4, PROSER1, RBMX2, RRP1B, AMH, SEPHS1, RPL22L1, TRMT1L, ESYT2, FHOD1, LGALS3, CALU, DDX10, EIF1, TAB2, HERC2, NIN, MRTO4, ARHGDIA, ALDH1B1, STK38L, LARP1B, LPCAT1, PPP6C, CHERP, PAGR1, SQSTM1, ZNF274, PWP2, MDN1, LUC7L, CHD1, NUP133, DTWD2, G3BP2, PFDN2, SECISBP2L, KPNB1, GATD1, E2F7, TTN, RRM1, UQCRQ, PPIG, POLR1B, DYNLL2, RPS27A, TBK1, ECD, WDR33, PEX19, TM9SF2, ZC3H4, ATP2B1, PCBP1, PGD, TMEM33, WDR11, PGAM1, GNAS, DYNLT3, DHRS7B, HNRNPUL2, RPN1, PRPF3, CLIC5, PAF1, TMEM165, GLA, MAP7, RBBP4, ZNF460, RUVBL1, CSTF2T, CHD3, PPM1A, ACTR1A, TBC1D10B, RPS19, EMD, SF3A3, GEMIN4, ACIN1, OTUD4, CDK8, CTTN, TBL2, AP2A2, CAVIN1, PIGS, GTSE1, ANXA5, RPP25L, RFC1, LRPPRC, RPS14, SF3B5, DNAJC17, GIGYF2, TRIP13, HEXIM1, ABCD3, EIF3B, ANGEL2, CNOT11, POLR3E, HSPBP1, MSI2, FBXO21, WWP2, GATAD2A, CCDC88C, SLC25A10, VAPB, KHSRP, SNRNP40, NPTN, RBM42, VANGL1, EWSR1, RING1, PABPC1L2B, KCTD5, MOGS, FASTKD2, PATL1, HNRNPL, LSM8, LLGL2, MRPL47, PSMC2, FXR2, FAM32A, PSMC6, SMN2, FOXK2, HSD17B10, HSP90AA1, CTSC, CLK3, STK4, HNRNPD, TUFM, DNAJB11, VBP1, NOC3L, ANAPC7, SNAP29, ZRANB2, DDX47, CEP70, TPM3, MBD3, SF3B1, FNDC5, DDX51, TRIM28, KIF1C, TXNDC5, RAVER1, RPS27L, DDX39B, GOLGA4, RPS28, GEMIN6, MPHOSPH6, TFAM, RPUSD3, RPS7, KPNA4, CBX3, TUT7, PARD3, SET, MRPS23, WARS1, KATNA1, MTO1, EXOSC10, FUS, ATP5F1B, FBN2, HSP90B1, RPLP1, EIF4G3, ATP5F1C, ANKRD52, SULT1A2, SERPINH1, UBE2V2, ENAH, AFG3L2, SRRT, CCAR1, SEC63, AHCY, UBE2M, RPL30, SPIN3, DYNC2H1, GLUD1, GUF1, SMARCC1, IPO11, HSP90AB1, GTF3C2, CAPRIN2, MRPL40, RPA3, SPC24, CTPS1, MRPS27, SMU1, NXF1, H3C13, PEX3, DOCK4, CCT7, MACF1, PDHB, NACA, NKRF, ESF1, DDX55, CEP78, ERAL1, BLM, BCKDHA, DYNC1LI1, RNPS1, BRD7, CYFIP1, PTPN14, PURB, BCAS2, CFL1, TRMT6, PRPF8, UBE3C, ZNF521, GTF3C1, CPSF6, DYNC2I2, RSBN1L, POLD1, TSNAX, DDX28, DDX46, TAF1C, RB1, WASF2, GID8, NASP, STX17, ANKRD28, EIF3G, RRP15, POGLUT3, ATE1, CSNK2B, STIL, ASCC3, EMG1, TRIM56, KPNA2, MOB4, CCT4, MED29, HDLBP, FDFT1, CKAP5, NARS1, CAV1, MAP1B, MRPS5, SORT1, CSTB, SMC6, KNSTRN, UTRN, VPS13B, GNL3L, THUMPD3, HSPA1A, PPIE, SLC25A5, CTCF, SNRPB, TRAPPC9, CAP2, LTV1, ZBTB2, COPA, FOXP4, CSTF1, CAD, SLC1A5, PDCD6, PLOD1, SCOC, RCC2, SDSL, RPL8, ARHGAP21, ATXN10, SOD1, HS2ST1, MTDH, FRYL, UFD1, SPIN1, SF3B2, AASDHPPT, AP2M1, EIF3M, SATB2, SUN2, POLDIP3, H2AC19, MCM3, MED4, PSME2, CDK13, PPP2CA, ZNG1B, LUC7L2, RBM14-RBM4, RPL7A, YWHAH, XAB2, CCDC47, AKR7A2, TOP1, RPS11, PSMB4, CALR, WRN, GANAB, CACTIN, TAB3, HMGCS1, SON, PQBP1, PSME3, MELK, USP14, GTPBP4, ACBD3, EIF4G1, PRKAR1B, PCBP2, SGTA, EEF1E1, AATF, NPM1, KRI1, MORF4L2, NSUN2, PSMC5, PSMB1, PGAM5, GRWD1, TRAP1, HINT1, TMEM201, RNH1, HNRNPUL1, NAA15, HSD17B4, COPB1, CDC73, RPL5, YBX3, IQCE, UBE2O, TTC27, DKC1, LSM3, SUGP1, PMPCB, GTF2F2, ARID4B, BOP1, ELAC2, ZC3HAV1, MSH6, BRMS1L, COA7, XRCC3, SRSF3, UBA2, EIF3F, RARS2, RARS1, WDR26, SARS2, RPS3A, PRPS1, MCM4, LAMB1, PDCD4, SFXN4, MRPL23, LARP7, TSLIG3A, EIF2S2, EIF3J, PHB2, ISY1, SLIT2, RRM2, GBF1, RPS15, HEXB, MRPL20, HNRNPH1, PRKACB, SLC25A6, SMARCA5, SMARCC2, MED13L, WDR6, SRRM2, SPON1, HDGF, CAPRIN1, RPS23, LARP4B, EIF2A, ZNF8, APEX1, CORO1C, TYSND1, RPL36, AFG2A, EEF1D, TRMT2A, RTKN, DDX20, MRPS34, PARK7, SSBP1, CNOT1, PRKDC, H1-4, YWHAG, GTF3C5, GTF2I, NCAPH2, FAU, EIF1AX, EIF4B, IGF2BP2, SRP54, SVIL, FARP1, HSPA4, DSG2, PCMT1, PAM16, VCP, SNIP1, UTP18, NPLOC4, NUSAP1, DDX27, XPOT, LONP1, DNAJC13, ACAT2, ZBTB24, EXOSC8, TRAFD1, WIZ, MED28, MRPS12, MRM3, EAPP, PUF60, USP16, IBTK, N4BP2, XRN2, NCAPD3, MARCKSL1, PDIA6, IPO4, DICER1, ANP32A, OSTC, CDK2AP1, RHOT2, YTHDF1, COX11, CLIC1, PSMD4, MCM6, MLLT11, ACTR2, STIP1, ELOVL5, EXOSC4, TMED10, IMPDH1, WDR12, CFAP20, NUP210, ALG13, MYH10, UTP14A, HNRNPC, EIF3C, EIF4E2, ACLY, BUD23, TCOF1, ARHGEF2, ADGRV1

Column: elife-28257-supp1.xlsx-IC2_FLAG_IP_Fig_1C-Unnamed_0
Genes (10): DYNLT3, DYNC1I1, DYNC1LI2, DYNLL1, DYNC1I2, DYNLRB1, DYNLT1, DYNLL2, DYNC1H1, DYNC1LI1
